Paper: PMC8500895
Gene lists read by software from the paper's tables and supplementary files (Rummagene). Names were converted to human gene symbols, whatever the organism studied; row order is not kept.

Column: 401_2021_2356_MOESM2_ESM.xlsx-Table_S2_HPHD_gene_list-Supplementary_Table_2_-_List_of_the_130_genes_targeted_for_sequencing_on_the_NPHD_CNS_Tumor_Panel
Caption: Supplementary file2 (XLSX 21 KB)
Genes (126): AKT1, DDX3X, ABL1, FGFR3, FGFR4, DICER1, ARID1B, CIC, LZTR1, FOXO3, GSE1, BRAF, KDM6A, NOTCH1, NDRG2, TSC1, PTCH1, FGFR1, ARID2, AKT3, AKT2, BRCA1, RB1, TRAF7, PRKAR1A, PIK3CA, PPM1D, GNAS, MSH2, CDKN2C, MSH6, H3C2, CDKN2B, H3-3A, CDH1, BRPF1, MET, FUBP1, PTCH2, NOTCH2, FBXW7, IDH2, VHL, CSF1R, ATR, TERT, PDGFRA, EGFR, FGFR2, MYB, LDB1, MPL, MDM2, BCOR, ALK, FLT3, JAK3, SMARCA4, MDM4, BRCA2, BRPF3, IDH1, KLF4, TCF4, TBR1, H3C3, KIT, GNAQ, MGMT, KRAS, CHEK2, MYL1, ACVR1, MRE11, APC, KDR, TP53, CCND2, EZH2, D2HGDH, PIK3R1, SMARCA2, MLH1, HDAC2, SUFU, KLK1, MYBL1, TSC2, PCDH8, PTEN, NF2, MYCN, ATRX, IDO2, NTRK2, CTNNB1, H2AX, GNA11, DAXX, CDK4, CDK6, CREBBP, SMARCB1, SMAD4, ATM, ARID1A, RAF1, NBN, MYC, CDKN2A, NF1, HRAS, JAK2, RET, PTPN11, STAG2, NRAS, CCND1, SMARCD1, SMARCD2, PIK3C2G, HNF1A, GABRA6, SETD2, SMARCE1, SMO
